Paper: PMC8724390
Gene lists read by software from the paper's tables and supplementary files (Rummagene). Names were converted to human gene symbols, whatever the organism studied; row order is not kept.

Column: v1.xml-TABLE_1-Gene
Genes (14): AKT1, AKT2, AKT3, GSK3B, PIK3CA, PIK3CB, PIK3CD, PIK3CG, PREX1, PREX2, PTEN, RAC1, TSC1, TSC2
